Paper: PMC7719294
Gene lists read by software from the paper's tables and supplementary files (Rummagene). Names were converted to human gene symbols, whatever the organism studied; row order is not kept.

Column: peerj-08-10395-s007.xlsx-Sheet1-Target_Gene
Caption: novel perspective for exploring the underlying mechanism of IgAN. More details are listed in **Table S6**  CircRNA-miRNA-mRNA ceRNA network  Click here for additional data file
Genes (73): ACBD5, AP2M1, ARAF, ASB16, ATF6B, ATP6V0E1, BAZ1B, BAZ2A, BCAS4, BRWD3, C5orf24, C7, C9orf78, CBX4, CHAC1, CNIH2, CNP, COPS7B, CPNE2, CPNE6, CRTC3, CSDC2, CTSZ, CYB5B, DAP, DAPK3, EDAR, ELK1, EPB41L2, ERGIC1, EXTL2, FER, FOXC1, FOXN2, GALNT2, GH2, H1-4, H2AC8, HLA-B, KRT9, MTRFR, NUP210, NUP42, PCDHGA9, PDE6D, PKIG, PLA2G4D, PPM1K, PTK2B, R3HDM2, RASSF2, RGS2, RIC8B, SEC24C, SIX5, SLC27A1, SLC4A2, SNAP23, SNURF, SRP72, STK38, STK40, SVIL, TLCD3B, TMEM134, TMEM151A, TPD52L2, TRIM21, UBE2V1, VPS25, WRNIP1, ZNF609, ZNF710

Column: peerj-08-10395-s003.docx-0-Gene_symbol
Caption: (gene symbol: EMB) with -6.01 log2(FC), those DEcircRNAs were used for the subsequent analysis (**Table S2**)  Dysregulated circRNA transcripts between IgAN patients and healthy controls  Click here for additional data file
Genes (136): ADARB1, AGO4, ALG6, ANKRD17, AP3S1, APLF, ARHGAP21, ARHGAP5, ARPC2, BBS9, BIRC6, C2orf15, CANX, CBLB, CCAR1, CCDC18, CCDC47, CCSER2, CCT3, CCZ1, CD96, CDC42, CDYL2, CEP85L, CGAS, CLK2, CNPY3, CTBP2, DAP3, DDX19B, DOP1B, DYRK1A, EIF4B, EIF4E3, ELF1, ELK4, EMB, EMILIN2, EXOSC10, FAM114A2, FARS2, FBXW7, FCHO2, FMN1, FRYL, FXR1, GMPS, HERC1, HERC3, HERC4, HEXB, HIBADH, HIPK3, HSPA4, IFNGR2, IL4R, ILKAP, ILRUN, IPO7, IQGAP1, ITPR2, KHDC4, KLF12, KLHL8, KMT2C, LARP1B, LCORL, LRRK2, LZIC, MAN1A2, MAP2K1, MAP2K4, MAP7D3, MAPK1, MCM3AP, MYBL1, NCOR2, NFAT5, NIPBL, NUP50, NUP54, ORC5, PAIP2, PARP12, PATL1, PCMTD1, PDK1, PEX13, PITRM1, PPP6R3, PRKD3, PRMT5, PTCD3, PTP4A2, QTMAN, RAB5A, REXO4, RNF19B, ROCK2, RPS6KA5, SAMD3, SCLT1, SEC63, SETDB2, SFMBT2, SGMS1, SKA3, SLC8A1, SNX6, SP140L, SRPK2, SSH2, STAG1, SUCLG2, TAF12, TAOK3, TBCE, TET2, TGFB1, TLK2, TLN1, TMEM50A, TPM3, TRA2B, TUT4, UBAP2, USO1, UTRN, VCAN, VPS50, WDR37, YME1L1, ZDHHC7, ZNF362, ZNF800, ZNF81

Column: peerj-08-10395-s005.xlsx-Sheet1-Gene_Name
Caption: 1117 DEmRNAs were identified, including 522 up-regulated and 595 down-regulated mRNAs in IgAN patients (**Table S4**)  Dysregulated mRNA transcripts between IgAN patients and controls  Click here for additional data file
Genes (410): A1BG, A2ML1, AANAT, ACBD5, ACBD7, ACIN1, ADAD2, ADAM12, ADAMTS7, ADGRL2, ADRA2C, AGTR1, AHR, AIRE, ALCAM, ALKBH7, ALKBH8, AP5S1, APH1A, APOM, APPL1, AQP8, ARHGAP33, ARHGEF15, ARL17A, ARMC5, ARTN, ASB16, ASCL5, ASH1L, ASTN2, ATF6B, ATG4D, ATOSB, ATP5F1D, AVP, BAX, BCAS4, BEST4, BRWD3, C12orf57, C20orf144, C20orf204, C2CD4A, C3orf22, C5orf24, C7, CA5A, CACNA1C, CACNA1H, CASP8, CASZ1, CBARP, CCDC71, CCIN, CCL19, CCL24, CCR10, CCSAP, CD226, CD320, CDK3, CDKAL1, CEACAM19, CELF6, CFAP263, CHAC1, CHAT, CHCHD10, CHCHD5, CHRNA4, CHRNB2, CIB2, CIMAP1D, CISD3, CLPP, CLSTN1, CNIH2, CNST, COL4A2, COL9A1, COX5A, COX6B1, COX8A, CPNE6, CPNE7, CRACR2B, CRCP, CREBRF, CSDC2, CSH2, CSRP2, CTSZ, CTU1, CTXN1, CYP1A2, CYP2B6, CYP3A5, CYSLTR1, DAPK3, DCST2, DDT, DDX6, DEAF1, DHH, DLST, DRD2, DSPP, DUOXA2, DUSP9, EMC9, EMD, ENTPD2, ERGIC1, EXOC3L1, FAM110D, FAM241B, FBXW5, FN3K, FOXC1, FOXD1, FOXD3, FOXN2, FOXS1, FSCN2, FXYD5, GAST, GATC, GBP6, GDF1, GDNF, GFI1B, GGT5, GH2, GJD3, GNAO1, GNRH2, GOLPH3, GPC1, GPC2, GPHB5, GPR135, GPR78, GPX4, GRIK5, GSTM5, H1-3, H1-4, H2AC14, H2AC17, H2AC20, H2AC4, H2AC8, H4C11, H4C12, H4C13, H4C15, H4C2, H4C3, H4C4, H4C5, H4C6, H4C8, H4C9, HACD2, HCFC1R1, HELZ2, HMHB1, HMX1, HSD3B7, IAPP, IFNA4, IL7R, INKA1, INTS1, IPMK, IQGAP3, IRGC, ISOC2, JMJD4, JUN, KCNC3, KCNK4, KIF1C, KLC3, KRABD5, KRT9, KRTAP1-3, KRTAP10-10, KRTAP19-1, KRTAP5-9, KRTAP8-1, LAMA4, LCE1F, LCE2A, LCE2C, LGALS7, LGR4, LRFN1, LRFN3, LRRC37A2, LTB4R2, MAD1L1, MAFA, MAGEE1, MAP3K10, MAPK11, MAPK15, MARK4, MAS1L, MATN4, MDFI, MED13L, MESP1, METRN, METTL16, METTL21A, MNMIP1, MOGAT3, MPP7, MRGPRE, MRPL52, MRPL55, MRPS12, MT-ND3, MT-ND5, MT1A, MT1B, MT1E, MT1F, MT1G, MT1H, MT1X, MTF2, MTRFR, MUC3A, MYRF, NCAPH2, NDUFB10, NEK8, NENF, NEUROD2, NFATC4, NLGN2, NLRP4, NPM3, NUDT18, NUDT8, NUP43, NUTM2A, ODF4, OGDH, OLFML1, ORAI1, ORC6, ORMDL2, PABPC3, PAFAH1B3, PAK4, PARD6A, PAX4, PAX6, PAX9, PBLD, PCDHA8, PCSK4, PDE4C, PDE7A, PGBD4, PGLS, PIEZO2, PITX3, PLA2G1B, PLA2G2D, PLA2G4D, PLAAT5, PLEKHN1, PLXNA3, PMEPA1, POLR2J2, PPM1K, PPP3R1, PRAC1, PRB3, PRDM8, PRELID2, PRNP, PRPF19, PRR14L, PRR15, PRR35, PSPH, R3HDM2, RASL12, RASSF3, RCAN3, REST, REX1BD, RFX7, RHO, RNF151, ROMO1, RPL36, RPS13, RSPH6A, RXFP3, SARDH, SCARA5, SCRT2, SEL1L, SEMA6B, SET, SFN, SGCA, SHANK1, SINHCAF, SIX5, SLC16A1, SLC16A8, SLC17A4, SLC17A5, SLC22A7, SLC26A1, SLC27A1, SLC27A5, SLC30A2, SLC35G5, SLC5A3, SLC6A19, SLX4IP, SMARCD1, SMCP, SNCB, SOX3, SPATA13, SPEF1, SPEM2, SPMIP6, SRP72, SSC4D, SSH1, SSX2, STMP1, STRN, STX2, SYMPK, SYNJ2BP, SZT2, TAF15, TAF3, TAOK1, TAS2R14, TAS2R60, TCF15, TEDC2, TERT, TIMM9, TLCD3B, TLX2, TMEFF2, TMEM134, TMEM141, TMEM151A, TMEM160, TMEM174, TMEM179, TMEM187, TMEM191B, TMEM201, TMEM208, TMEM217, TMEM222, TMUB1, TNFRSF4, TNNI2, TNR, TOMM20, TOR1AIP2, TRAPPC5, TUG1, TXLNG, UBE2C, UBE2V1, UCP3, UGGT2, UQCR11, UTP23, VGLL3, VPS25, VWA5B2, WDR54, XIAP, ZC3H7B, ZFAND2B, ZFHX2, ZNF157, ZNF2, ZNF234, ZNF292, ZNF345, ZNF524, ZNF562, ZNF576, ZNF609, ZNF670, ZNF713, ZNF784, ZNF785, ZNF800, ZNHIT1

Column: peerj-08-10395-s005.xlsx-Sheet1-Gene_Name_1
Genes (535): AAMP, ABCB1, ABCG1, ACSM3, ACTR1B, ADAM8, ADGRG3, ADM, ADPGK, AFG3L2, AHSA1, AIM2, AKTIP, ALDH18A1, ALDH1A3, ALOX5, ANAPC7, ANKZF1, ANP32D, AP2M1, API5, APOBEC3B, ARAF, ARFGAP2, ARHGAP15, ARHGAP30, ARHGEF2, ARID4A, ARPC1B, ASAH1, ATP1A1, ATP1A3, ATP5F1C, ATP6V0E1, ATP6V1D, ATP6V1E1, ATPAF1, ATXN3, AXIN2, BAP1, BAZ1B, BAZ2A, BCL6, BIN2, BLTP3B, BRIX1, BRMS1, BST1, BST2, BTBD10, BTD, C1orf115, C2CD2, C2orf76, C3orf62, C7orf25, C9orf78, CAB39, CALCOCO1, CAMK1, CAMK2N2, CANT1, CAP1, CARD16, CASP1, CBX3, CBX4, CCDC146, CCDC170, CD300C, CD53, CD74, CDIPT, CERS2, CERS5, CETN3, CFDP1, CHD4, CHERP, CHI3L2, CHRNA2, CHUK, CIDEB, CLDN14, CLEC12A, CLK2, CMAS, CNBP, CNP, COPS7B, COQ8A, CORIN, CORO1A, CPNE1, CPNE2, CPOX, CPSF1, CPVL, CRK, CROT, CRTC3, CSF2RA, CSK, CSRNP1, CTAGE1, CTSO, CUTC, CWC25, CYB5B, CYLC1, CYP27A1, CYP4F12, DAG1, DAP, DAPP1, DCTN5, DDX42, DDX5, DDX55, DEDD2, DEMA1, DENND2B, DHX29, DHX38, DIAPH2, DNA2, DNAAF4, DNAJA1, DNAJA3, DNAJB4, DNMT1, DNTTIP2, DOCK2, DOCK9, DRC2, DYNC2LI1, ECE1, EDAR, EDC4, EEF2, EIF2S1, ELK1, EMC2, ENKUR, ENPP2, EPB41L2, EPHX1, EWSR1, EXTL2, F2RL1, FAM120B, FAM167A, FAM168B, FAM32A, FBH1, FCGR3A, FCGR3B, FCN1, FEM1A, FER, FERMT3, FGF16, FGL2, FIG4, FLII, FLNB, FLOT1, FLVCR2, FOS, FOXK1, GAB3, GADD45A, GALNT2, GBA2, GBP1, GDI1, GFPT2, GLE1, GLMN, GMFG, GNAI2, GNPDA1, GORASP1, GPAT4, GPR108, GRAMD1A, GRIN3A, GRM8, GRN, GSDME, GSPT1, GTF2E2, HABP4, HACD1, HAUS5, HCFC1, HCK, HDAC3, HEXB, HFE, HIF1AN, HLA-B, HMCES, HMGN3, HNRNPA2B1, HNRNPAB, HNRNPCL1, HOMER3, HORMAD1, HPCA, HSDL1, HSPE1, IFI27, IFIH1, IFIT3, IFNGR2, IFRD1, IFT52, IGF2R, IL18, IL2RB, INTS5, IQSEC1, IRF4, IRF7, IRF8, ITPR2, IWS1, JMJD6, KARS1, KAT7, KBTBD2, KCTD21, KDM1A, KDM2A, KIFBP, KLF4, KLHDC4, KLHL32, LACTB, LASP1, LCP1, LGMN, LILRA2, LILRA5, LLPH, LPAR1, LPCAT1, LPCAT3, LRRK1, LTBR, LYZ, MAP2K1, MAP3K8, MAP4, MAP7D1, MAPK9, MAPKAP1, MARCKSL1, MARK3, MAST3, MCOLN1, MCU, MDN1, MGAM, MID1IP1, MINPP1, MNDA, MNS1, MOAP1, MOV10, MPRIP, MRFAP1, MRM2, MRPS23, MSANTD2, MSTN, MTMR12, MYO1E, NADK, NAGA, NAMPT, NAP1L4, NASP, NBPF1, NBPF14, NCF4, NDRG3, NDUFB5, NEDD9, NELFCD, NFRKB, NGRN, NHSL3, NID1, NLGN3, NLGN4Y, NOD1, NOMO1, NOTCH1, NPC1, NRBF2, NRBP1, NUP210, NUP42, NUP93, OAS1, OAS2, OAS3, OSM, PABPC4, PACRGL, PACSIN2, PAK1, PANK4, PAPPA2, PARG, PARP9, PARVG, PBDC1, PBXIP1, PCCB, PCDHGA9, PCMT1, PCSK7, PDE6D, PDE8A, PDIA6, PEX5, PGRMC1, PGS1, PHF14, PHRF1, PI4KA, PI4KB, PIGN, PIGS, PIK3CB, PIK3CD, PIK3R5, PIN4, PISD, PKD2L1, PKIG, PKN1, PKP4, PLAUR, PLD3, PLXNB2, POU6F1, PPP1R15A, PPP4C, PPP4R1, PRDX3, PRKAB1, PRKAG1, PRKCD, PRMT5, PRPF18, PSAP, PSMA3, PSMC3, PSMC5, PSMD13, PSTPIP2, PTBP1, PTK2B, PTRH2, PVR, PYGM, QSOX2, RAB20, RAF1, RANGAP1, RAP1A, RAP1GAP2, RASA3, RASSF2, RBM34, RBMX2, RCC1L, RDX, RGL2, RGS2, RIC8B, RIN2, RIT1, RNASEH1, RNF20, RNH1, RNPEP, RPAIN, RPL36A, RPN2, RRAGD, RTN1, RUFY1, RXRB, SACM1L, SARAF, SAT1, SAXO4, SDF4, SDHC, SEC16A, SEC23B, SEC24C, SEMA4A, SEMA4D, SERPINI1, SESN3, SETD1B, SGCE, SGO2, SLC15A2, SLC17A1, SLC25A41, SLC25A43, SLC2A3, SLC35A5, SLC35B3, SLC35D2, SLC43A3, SLC4A2, SMARCB1, SMARCD2, SNAP23, SNAP29, SNRPB, SNRPN, SNURF, SNX27, SRP68, SRSF9, STAT3, STAT6, STIP1, STK38, STK40, STX11, STX3, SUMO1, SUN2, SVIL, TADA2B, TAF4B, TAF5, TBC1D22B, TBL3, TCEAL9, TCERG1, TEC, TERF2, THAP11, THOC1, TIGD7, TLR10, TLR4, TMBIM1, TMBIM4, TMEM131L, TMEM140, TMEM185B, TMEM43, TMEM94, TMSB4Y, TNFRSF1B, TNFSF13, TNIP2, TNPO3, TOR1A, TOR1B, TP53, TPD52L2, TPMT, TPRG1L, TRAFD1, TRIM21, TRIM25, TRMT61B, TSC22D1, TSC22D3, TSR2, TTC1, TTC31, TTC4, TTC5, TTI2, TTLL1, TTYH2, TTYH3, TXNIP, TXNRD1, UAP1, UBE2Q1, UBR5, UNG, UPF2, UQCRB, URB2, USP22, USP5, UVRAG, VCPKMT, VNN2, VPS35L, WBP2, WBP4, WDR17, WLS, WRNIP1, XPC, XRCC4, XRN2, YARS1, YIPF3, ZDHHC18, ZNF140, ZNF227, ZNF23, ZNF230, ZNF263, ZNF300, ZNF366, ZNF44, ZNF479, ZNF487, ZNF513, ZNF57, ZNF608, ZNF638, ZNF710, ZNG1B, ZSCAN21, ZSCAN25
